Paper: PMC11880001
Gene lists read by software from the paper's tables and supplementary files (Rummagene). Names were converted to human gene symbols, whatever the organism studied; row order is not kept.

Column: Data_Sheet_1.pdf-0-Target
Genes (6): HPRT1, IL17A, IL18, IL2, IL23A, IL4
